Gene lists read by software from the paper's tables and supplementary files (Rummagene). Names were converted to human gene symbols, whatever the organism studied; row order is not kept.

Genes (8): BRCA1 MDM2 BAX TP53 AKT1 PTEN EGFR PARP1
Column: si_bushystg_r2_bbae150.pdf-8-Node; si_bushystg_r2_bbae150.pdf-21-Node

Genes (13): STAT1 IL4R STAT4 GATA3 IL10 STAT3 IRAK1 IL10RA IL18 JAK1 SOCS1 IL4 STAT6
Column: si_bushystg_r2_bbae150.pdf-20-Node

Genes (15): CTNNB1 AMH NR5A1 SRY FOXL2 RSPO1 CBX2 NR0B1 GATA4 FGF9 DMRT1 DKK1 DHH SOX9 WNT4
Column: si_bushystg_r2_bbae150.pdf-24-Node

Paper: PMC10998641
